Paper: PMC6933682
Source: Rummagene, which extracts columns of genes from supplementary tables. Genes are given as human symbols even where the study used another organism, and not in the table's order.

Column: 12864_2019_Article_6299.nxml--Protein
Genes (12): BHLHE23, DRGX, FOXP3, GCM1, MBNL1, MTF1, NFATC1, NFKB1, OLIG1, RXRB, SOX2, TEAD4
